Gene lists read by software from the paper's tables and supplementary files (Rummagene). Names were converted to human gene symbols, whatever the organism studied; row order is not kept.

Genes (12): PTGS2, SOD2, ACTB, EGR1, MCL1, CDKN1A, TNFAIP3, NAMPT, ZFP36, CXCL3, CXCL2, IL1B
Column: fimmu-15-1410158.nxml-Table_1-Gene_name

Genes (6): TRIB1, NAMPT, CSRNP1, SLC2A3, CDKN1A, PTGS2
Column: fimmu-15-1410158.nxml-Table_2-Gene; Table_3.xlsx-Sheet1-Table_S3_Information_on_SNPs_and_other_MR_estimates_for_6_genes

Genes (51): TNFAIP3, CD300E, CKB, CSRNP1, UBL5, CXCL2, FTL, HIVEP2, CYP1B1, CDKN1A, CXCL3, ABL2, MXD1, TCIRG1, SLC2A3, VMO1, IL1B, CCDC12, NAMPT, CHKA, EMP1, TRIB1, TSPO, CRIP1, C1QA, MAFF, SFTPC, COX7C, EGR1, S100A12, PPP1R15B, PTGS2, SOD2, ZFP36, PTX3, VPS28, TBC1D10C, ETV3, ARID5B, ARRDC1, ARL5B, EREG, F13A1, RPL41, KDM6B, MCL1, DDX21, FOSL2, LDLR, RRAS, FBP1
Column: Table_1.xlsx-Sheet1-Table_S1_33_upregulated_and_18_downregulated_feature_genes

Genes (45): MAFF, PPP1R15B, CD300E, KDM6B, CRIP1, CKB, RRAS, ARL5B, VPS28, CYP1B1, C1QA, TBC1D10C, ETV3, ARRDC1, CXCL3, TNFAIP3, HIVEP2, MXD1, SOD2, EGR1, EREG, FBP1, TCIRG1, COX7C, UBL5, RPL41, CHKA, CCDC12, FOSL2, LDLR, EMP1, TSPO, ZFP36, PTX3, CXCL2, F13A1, MCL1, FTL, DDX21, S100A12, VMO1, IL1B, ARID5B, ABL2, SFTPC
Column: Table_2.xlsx-Sheet1-Table_S2_Causal_effect_of_other_feature_DEGs_on_COPD

Paper: PMC11169582
